Source: Rummagene, which extracts columns of genes from supplementary tables. Genes are given as human symbols even where the study used another organism, and not in the table's order.

Genes (90): ABCB5 ABCG2 ACTB ALCAM ALDH1A1 ATM ATXN1 AXL B2M BMI1 BMP7 CD24 CD34 CD38 CD44 CHEK1 CXCL8 DACH1 DDR1 DKK1 DLL1 DLL4 DNMT1 EGF ENG EPCAM ERBB2 ETFA FGFR2 FLOT2 FOXA2 FOXP1 FZD7 GAPDH GATA3 GSK3B H1-0 HDAC1 HPRT1 HSPB8 ID1 IKBKB ITGA2 ITGA4 ITGA6 ITGB1 JAG1 JAK2 KIT KITLG KLF17 KLF4 LATS1 LIN28A LIN28B MAML1 MERTK MS4A1 MUC1 MYC MYCN NANOG NFKB1 NOS2 NOTCH1 NOTCH2 PECAM1 PLAT PLAUR POU5F1 PROM1 PTCH1 PTPRC RPLP0 SAV1 SIRT1 SMO SNAI1 SOX2 STAT3 TGFBR1 THY1 TWIST1 TWIST2 WEE1 WNT1 WWC1 YAP1 ZEB1 ZEB2
Column: 10585_2024_10284_MOESM1_ESM.xlsx-Sheet1-Unnamed_0

Paper: PMC11499378
